Paper: PMC7921413 (part 5 of 6)
Source: Rummagene, which extracts columns of genes from supplementary tables. Genes are given as human symbols even where the study used another organism, and not in the table's order.

Column: 41467_2021_21650_MOESM5_ESM.xlsx-002_DE-Erythroid_progenitors
Caption: all four patients along with data from CD34+ bone marrow cells of a healthy individual**2**  Supplementary Data 2
Genes (1177): A4GALT, AAAS, ABCA7, ABCB10, ABCB6, ABCB8, ABCC4, ABCC5, ABCF1, ABHD11, ABHD5, ABO, ACAT1, ACHE, ACKR1, ACOT13, ACOT7, ACSL6, ACSM1, ACTL6A, ACTR1A, ACY1, ADCK1, ADD2, ADIPOR1, AEN, AGFG2, AGMAT, AGO2, AGPAT1, AHSP, AIG1, AIMP2, AIRIM, AK1, AK6, AK7, AKAP19, AKR1C1, ALAD, ALAS2, ALDH4A1, ALG1, ALG11, AMHR2, AMMECR1, ANAPC15, ANK1, ANKH, ANKLE1, ANKRD9, ANLN, ANP32B, ANTKMT, AP2A1, AP2S1, AP3D1, APBA2, APEH, APEX2, APLP2, APOBEC3A, APOBEC3B, APOC1, APOE, AQP1, AQP3, AREL1, ARF4, ARG1, ARHGEF12, ARHGEF37, ARHGEF39, ARL4A, ARL6IP1, ARMC1, ARMC6, ARMC8, ARPC1A, ART4, ARV1, ASAP1, ASB1, ASB6, ASCC2, ASF1A, ASF1B, ASIC2, ASL, ASPM, ATAD2, ATAD3A, ATAD3B, ATAD5, ATG3, ATG9A, ATP1B2, ATP23, ATP5IF1, ATP6V0B, ATP6V0D1, ATP6V1C1, ATP7A, ATP7B, ATPAF1, ATPSCKMT, AURKA, AURKB, B3GALNT1, B4GALT3, B9D1, BCAP29, BCL2L1, BCL2L11, BCL2L12, BIRC5, BLOC1S1, BLVRA, BLVRB, BMP2K, BNIP3L, BOLA3, BOP1, BORA, BPGM, BRCA1, BRCA2, BSDC1, BSG, BUB1, C16orf95, C1orf198, C1orf53, C4A, C4B, C6orf89, C9orf40, CA1, CA2, CAB39, CACYBP, CALM3, CAPRIN2, CARHSP1, CARS1, CASP3, CAST, CAT, CBLL1, CCDC112, CCDC28B, CCDC34, CCDC47, CCDC51, CCNA2, CCNB1, CCNB2, CCNDBP1, CCNE1, CCNF, CCRL2, CCS, CCT6A, CD320, CD36, CD40LG, CDC20, CDC25C, CDC27, CDC34, CDC42BPA, CDC42EP4, CDC45, CDC6, CDCA2, CDCA3, CDCA4, CDCA8, CDH1, CDK1, CDK2, CDKN2C, CDKN3, CDT1, CDYL, CENPA, CENPE, CENPF, CENPK, CENPL, CENPM, CENPN, CENPU, CENPW, CENPX, CEP152, CHAC2, CHAF1A, CHCHD1, CHCHD3, CHCHD4, CHID1, CHORDC1, CHST2, CIAPIN1, CIP2A, CISD2, CKAP2L, CKAP5, CKS1B, CKS2, CLCN3, CLCN4, CLSPN, CLTC, CMAS, CMKLR1, CNNM2, CNOT10, CNRIP1, COA1, COCH, COIL, COL18A1, COMMD3, COMMD4, COPS3, COQ3, COX17, COX6A1, COX7B, COX8A, CPB1, CPEB4, CPOX, CPVL, CR1, CR1L, CREG1, CRIPT, CRLS1, CSF1, CSF2RB, CSNK2A1, CSTF1, CSTF2, CTNNAL1, CTSB, CTSH, CTSL, CTTN, CUL4A, CXADR, CYB561A3, CYB5A, CYC1, DAAM1, DAG1, DAP3, DBF4, DCAF10, DCAF11, DCAF12, DCAF6, DCPS, DCTN3, DCUN1D1, DCUN1D5, DDB1, DDI2, DDTL, DDX17, DDX39A, DECR1, DENND10, DENND4A, DEPDC1B, DHFR, DHODH, DHRS11, DHRS13, DHRS3, DHX32, DLAT, DLC1, DLD, DLGAP5, DMTN, DNAJA4, DNAJC15, DNAJC6, DNAJC9, DOLPP1, DPCD, DPH2, DPH3, DPM1, DPM2, DSN1, DSTN, DSTYK, DTL, DTYMK, DYNC2I2, E2F2, E2F4, E2F8, ECE1, ECI2, EED, EEF1E1, EHBP1L1, EIF1AD, EIF1AY, EIF2AK1, EIF2B3, EIF2S2, EIF4E2, EIF4G1, EIF5AL1, EIPR1, ELL2, ELOC, ELOF1, ELOVL1, ELOVL6, EMC3, EMC6, EMC8, ENDOD1, ENDOG, ENTPD5, EP400, EPB41, EPB42, EPCAM, EPDR1, EPHB4, EPN2, EPOR, ERCC6L, ERFE, ERMAP, ESCO2, ESPL1, EXOSC8, EZH2, FADS3, FAHD1, FAM114A2, FAM133B, FAM149B1, FAM178B, FAM89A, FANCD2, FANCI, FARP2, FASTKD4, FBXO5, FBXO7, FBXO9, FCGR2A, FCGR2C, FCGRT, FCHO2, FDPS, FECH, FEN1, FH, FHDC1, FHL2, FIRRM, FKBP8, FLACC1, FLCN, FN3K, FOXO3, FRG1, FRMD4A, FUT1, FXN, FZD5, G0S2, GAB1, GABARAPL2, GAD1, GAL, GALC, GALE, GALNT10, GALNT6, GAPVD1, GAR1, GARRE1, GAS2L1, GATA1, GBGT1, GCDH, GCLC, GCLM, GDE1, GDF15, GDPD1, GEMIN2, GET1, GET4, GFI1B, GFM1, GFOD2, GFUS, GGA2, GGH, GINS2, GLRX, GLRX3, GLRX5, GMNN, GMPR, GMPS, GNB2, GNG2, GNG5, GOLGA4, GOT1, GOT2, GPN3, GPR155, GPS1, GPT, GPX1, GRPEL1, GRTP1, GSKIP, GSPT1, GTF2A2, GTSE1, GUCD1, GUK1, GYPA, GYPB, GYPC, GYPE, H1-5, H2AC13, H2AC14, H2AC17, H2AJ, H2AX, H2AZ1, H2BC9, H3C3, H3C7, H3C8, HAGH, HAUS2, HAUS3, HAUS8, HBA1, HBA2, HBB, HBD, HBG1, HBG2, HBM, HBQ1, HBS1L, HCCS, HCFC1, HCN3, HDAC7, HDDC3, HDGF, HDHD3, HEBP1, HECTD1, HECTD3, HECTD4, HERC2, HES6, HIGD1A, HIKESHI, HINT2, HIRA, HJURP, HK1, HMBS, HMGB2, HMGB3, HMGN5, HMMR, HNRNPAB, HNRNPLL, HPDL, HPS1, HSD3B7, HSPE1, HTRA2, IFI27, IFIT1B, IFRD2, IGF2BP2, IGHMBP2, IL40, IL7, ILKAP, INO80C, IP6K1, IQSEC1, ISCA1, ISOC1, ISOC2, ITGA2B, ITGB1, ITSN1, JAZF1, JPT1, KATNA1, KBTBD12, KCMF1, KCNH2, KCNN4, KEL, KIAA1586, KIF15, KIF18B, KIF20A, KIF20B, KIF22, KIF23, KIF2C, KIF4A, KIF4B, KLF1, KLF3, KLHL18, KLHL27, KMT5A, KNL1, KNSTRN, KPNA1, KPNA2, KRT1, KTI12, LANCL3, LBH, LBR, LCA5, LCMT2, LDB1, LEF1, LEPR, LETM1, LGALS3, LHPP, LIG1, LIN52, LMNA, LMNB2, LPCAT3, LPIN2, LRR1, LRRC59, LRRCC1, LRWD1, LSM5, LTBP1, LTBP2, LXN, LYAR, MACIR, MAD2L1, MAD2L1BP, MAEA, MAGOHB, MAP2K2, MAP2K3, MARK3, MARVELD2, MBOAT2, MCM10, MCM2, MCUR1, MED25, MED8, METAP2, MFHAS1, MFN2, MFSD2B, MGAT3, MGAT4B, MGME1, MGST3, MICAL2, MICAL3, MICALL2, MICOS10, MIGA2, MIMS2, MINPP1, MIPEP, MIS18BP1, MITF, MIX23, MKI67, MKNK2, MKS1, MLH1, MMADHC, MOB1B, MOB3B, MORC3, MOSPD1, MOSPD3, MPC1, MPC2, MPDU1, MPP1, MPST, MRPL12, MRPL13, MRPL14, MRPL17, MRPL22, MRPL27, MRPL28, MRPL3, MRPL32, MRPL35, MRPL37, MRPL46, MRPL47, MRPL51, MRPL52, MRPL58, MRPS10, MRPS15, MRPS17, MRPS18C, MRPS22, MRPS24, MRPS28, MRPS9, MST1, MT1X, MT2A, MTCH2, MTCL1, MTERF2, MTFP1, MTFR1, MTFR2, MTHFD1, MTHFR, MTHFS, MTSS1, MTX1, MTX2, MUC1, MXI1, MYBL2, MYH10, MYL4, MZT1, NAA50, NADK2, NAPG, NARF, NARS1, NBAS, NCAPD2, NCAPG, NCAPG2, NCAPH, NCEH1, NDC80, NDEL1, NDFIP1, NDFIP2, NDUFA13, NDUFA6, NDUFA8, NDUFA9, NDUFAB1, NDUFB5, NDUFB6, NDUFB9, NDUFC2, NDUFS1, NDUFS2, NDUFS7, NECAB1, NECAP2, NECTIN1, NEDD4L, NEK2, NEMP1, NET1, NFIA, NFIX, NIBAN2, NIF3L1, NIPSNAP3A, NMNAT3, NMU, NOL10, NOL6, NOM1, NOP10, NOP16, NPL, NPLOC4, NPRL3, NSD2, NTMT1, NUDT1, NUDT19, NUDT21, NUDT4, NUDT4B, NUF2, NUP210, NUP37, NUSAP1, OAT, ODC1, OIP5, OMA1, ORC1, ORC4, ORC6, OSBP2, P2RX5, PA2G4, PAGR1, PAK1IP1, PARPBP, PARVB, PBK, PC, PCCB, PCGF5, PCK2, PCLAF, PCMT1, PCNA, PCNX4, PCYT2, PDCD10, PDF, PDHA1, PDSS1, PECR, PET100, PFKM, PGAM5, PGF, PGP, PHOSPHO1, PI4K2A, PICALM, PIGQ, PINX1, PIP4K2A, PIP5K1B, PIR, PITHD1, PKIG, PKLR, PKMYT1, PLA2G12A, PLEKHG1, PLGRKT, PLIN2, PLK1, PLK4, PLOD1, PLPP4, PLS1, PLVAP, PMM1, PMP22, PNMT, PNP, PNPO, POLD1, POLE2, POLR2F, POLR2H, POLR2I, POLR3K, POMGNT2, POMP, POP7, PPARA, PPID, PPIF, PPIL1, PPM1G, PPME1, PPOX, PPP1R14A, PPP1R14B, PPP2R1B, PPT2, PRC1, PRDX2, PRELID3B, PRG2, PRIM1, PRKAB1, PRKAR1B, PRKAR2B, PRR11, PSMB5, PSMC3, PSMC4, PSMD1, PSMD11, PSMD12, PSMD14, PSMD6, PSMD9, PSMF1, PSMG1, PTH2R, PTP4A2, PTRHD1, PTS, PTTG1, PUS1, PYCR1, QSOX2, RAB3IL1, RAB6B, RACGAP1, RAD23A, RAD51AP1, RAE1, RANBP10, RANGAP1, RAP1GAP, RAP2B, RBM38, RBPMS2, RBX1, RCCD1, RCL1, RCN3, RECQL4, REEP4, REEP5, REPS2, RER1, REXO2, RFC3, RFC4, RFC5, RFESD, RFK, RFT1, RGCC, RGS16, RHAG, RHBDD1, RHCE, RHD, RHOBTB3, RILP, RIOK3, RIPOR3, RITA1, RLIG1, RMDN3, RMI2, RMND5B, RNASE1, RNF121, RNF123, RNF157, RNF5, RNPEPL1, ROGDI, RORC, RPA3, RPF2, RPIA, RPL26L1, RPS6KL1, RRM1, RRM2, RRP36, RRP8, RRP9, RRS1, RTCA, RUMY1, RUMY2, RUMY3, RUMY4, RYR3, S100A6, SACK1D, SAMM50, SAR1B, SASS6, SCO2, SCPEP1, SDHAF1, SDHAF3, SDHB, SEC14L2, SEC14L4, SEC22C, SEC62, SELENBP1, SEMA4C, SFMBT1, SGMS1, SGO1, SGO2, SGPP1, SGTA, SH3GLB2, SHARPIN, SHMT2, SIAH2, SIGMAR1, SIRAL2, SKA1, SKA3, SLBP, SLC10A4, SLC11A2, SLC14A1, SLC16A1, SLC18B1, SLC1A5, SLC22A23, SLC22A4, SLC25A10, SLC25A15, SLC25A21, SLC25A37, SLC25A38, SLC25A39, SLC25A42, SLC29A1, SLC2A1, SLC2A14, SLC2A4, SLC31A1, SLC36A1, SLC37A4, SLC38A5, SLC39A4, SLC43A1, SLC43A3, SLC44A2, SLC45A4, SLC48A1, SLC4A1, SLC4A1AP, SLC5A6, SLC6A9, SLC7A1, SLC7A5, SLF1, SLFN14, SLIRP, SLX1A, SLX1B, SMC2, SMC6, SMIM1, SMIM10, SMIM5, SMPD4, SMYD5, SNCA, SNRNP25, SNRPG, SNX22, SNX8, SNX9, SOX6, SPA17, SPAG5, SPC24, SPECC1, SPHK1, SPTA1, SPTB, SPTBN2, SRP19, SRPK1, SRSF4, SRXN1, SSX2IP, ST6GALNAC1, ST6GALNAC4, STAM, STEAP3, STIL, STK11, STK17A, STOM, STRADB, STRIP2, STX18, STX2, SUCLG2, SULT1A3, SUN1, TAF1B, TAL1, TANGO2, TBC1D20, TBC1D23, TBC1D7, TBCEL, TBPL1, TDG, TEDC2, TENT5C, TESC, TEX2, TFDP1, TFR2, TFRC, TGM2, THG1L, THOC3, TIMELESS, TIMM10, TIMM17A, TIMM21, TIMM44, TIMM50, TIMM8B, TK1, TLCD4, TLE1, TLN1, TM9SF3, TMCC2, TMEM115, TMEM141, TMEM14A, TMEM14B, TMEM14C, TMEM209, TMEM237, TMEM242, TMEM245, TMEM63B, TMEM86B, TMEM97, TMEM9B, TMOD1, TMPO, TNFRSF12A, TNFRSF19, TNPO2, TOLLIP, TOMM40, TOMM5, TOP1, TOP2A, TOP3A, TOR2A, TP53BP2, TP53RK, TPGS2, TPM1, TPX2, TRAF7, TRAIP, TRAK2, TRAP1, TRAPPC4, TRIB2, TRIM10, TRIM15, TRIM58, TRIP12, TRIP13, TRMT5, TROAP, TSPAN14, TSPAN17, TSPAN5, TSPO2, TST, TTC13, TTC38, TTC8, TTK, TTLL12, TUBB1, TUBB2A, TUBB2B, TUBB4A, TUBB4B, TUBB6, TUBG1, TUBG2, TUBGCP4, TXNL1, TYMS, UBAC1, UBASH3A, UBE2A, UBE2C, UBE2J2, UBE2S, UBE2T, UBR4, UBR7, UBXN10, UBXN8, UCP2, UGCG, UGGT1, UHRF1, UIMC1, UQCC2, UQCC3, UQCC4, UQCRHL, UROD, UROS, USP1, USP12, USP14, USP15, USP32, UTP4, VARS1, VBP1, VCF2, VDAC3, VEGFA, VKORC1L1, VPS25, VPS29, VRK1, VTI1B, WDR62, WDR76, WDR81, WIPF3, WNK1, WRN, XK, XPO7, XTBD1, YBX2, YEATS4, YIF1B, YOD1, YPEL4, YWHAH, ZBTB7A, ZDHHC3, ZEB2, ZFAND5, ZFAND6, ZFP36L1, ZFPM1, ZFYVE21, ZMYND8, ZNF273, ZNF451, ZNF800, ZNRD2, ZWILCH, ZWINT

Column: 41467_2021_21650_MOESM5_ESM.xlsx-002_DE-B_cells_and_precursors
Caption: all four patients along with data from CD34+ bone marrow cells of a healthy individual**2**  Supplementary Data 2
Genes (776): ABCA1, ABCG2, ABI1, ABI3, ACTB, ACTG1, ACTR2, ACTR3, ACY3, ADA, ADAM19, ADD3, ADGRG5, AFF3, AHNAK2, AIRE, AKAP12, ALOX5, ALOX5AP, ANAPC15, ANKRD11, ANLN, ANXA2, APBB1IP, ARF6, ARHGAP24, ARHGAP27, ARHGAP45, ARHGEF18, ARHGEF7, ARL4C, ARL5C, ARPC4, ARPC5L, ARPP21, ARSB, ASAP1, ASPM, ATAD2, ATG13, ATM, ATP5F1E, ATP5MF, ATP5MK, ATP6V0D1, AURKAIP1, AURKB, AUTS2, B3GNT7, B4GALT1, BACH2, BANK1, BASP1, BCL10, BCL11A, BCL2, BCL6, BCL7A, BCLAF1, BDP1, BIRC5, BLK, BLNK, BLOC1S1, BMF, BRI3BP, BTG1, BTG2, BTLA, BZW1, C11orf24, C12orf57, C12orf75, CALM1, CAMK2D, CARD11, CARHSP1, CBX4, CCDC107, CCDC141, CCDC50, CCDC69, CCDC81, CCNA2, CCNB2, CCNF, CCNL1, CCR1, CCR2, CCR7, CD180, CD19, CD2, CD22, CD24, CD248, CD2AP, CD300C, CD300LB, CD36, CD38, CD48, CD53, CD72, CD74, CD79A, CD79B, CD81, CD86, CDC20, CDC25B, CDCA2, CDCA3, CDCA8, CDK1, CDK2AP2, CDKN1A, CDKN2C, CDKN2D, CDKN3, CENPA, CENPE, CENPF, CENPM, CENPN, CENPU, CENPW, CEP55, CFL1, CHD1, CHD7, CHMP4B, CHST15, CIB2, CIITA, CKS1B, CLEC17A, CLEC2D, CLEC4A, CLIC3, CLK1, CLNK, CLPTM1L, CLSPN, CMTM7, CMTM8, CNR2, COBL, CORO1A, COTL1, COX6A1, COX8A, CPNE5, CREBBP, CRELD2, CRIP1, CRLF2, CRYBG1, CSF1R, CSGALNACT1, CSRNP1, CTBP1, CTSH, CUL9, CXCR4, CYB561A3, CYBA, CYBB, CYFIP2, CYGB, CYRIB, CYTH1, CYTH4, DBI, DBN1, DBNL, DCK, DCP2, DCTN3, DDA1, DDIT4, DDX39A, DDX5, DENND4B, DESI2, DGKA, DGKD, DHFR, DHRS9, DHTKD1, DIAPH3, DIPK1A, DLGAP5, DMXL1, DNAJB11, DNAJC5, DNTT, DOCK10, DR1, DTX4, DTYMK, DUSP4, DVL3, DYNC2I2, DYNLT2B, DYRK2, E2F2, EBF1, EDEM1, EFHD2, EFR3A, EHD1, EIF2AK3, EIF4EBP2, EIF4G2, EIF5, EIPR1, ELF2, EML4, ENTPD4, EPC1, ERAP2, ERBIN, ERO1B, ERP27, ERP29, ETF1, ETS1, EVL, EZH2, EZR, FAAH, FADS3, FAM107B, FAM111B, FAM171A1, FAM53B, FAM81A, FANCD2, FBXO33, FBXW7, FCER1G, FCER2, FCGR2A, FCGR2B, FCMR, FCRL1, FCRL2, FCRL3, FCRLA, FGD2, FGR, FLOT1, FOXO1, FUT7, FYB1, GAB1, GADD45B, GAS7, GGA2, GLRX, GLRX5, GMNN, GNAS, GNB1, GNB2, GNG2, GNG5, GNG7, GPR132, GPR18, GPR183, GPR65, GRAMD1B, GSDME, GSR, GTSE1, GUCD1, GUK1, H2AX, H2AZ1, H2AZ2, HAPSTR1, HCFC1, HCK, HDAC9, HDGF, HECA, HERPUD1, HFE, HHIP, HINT2, HJURP, HLA-DMB, HLA-DOB, HLA-DQA1, HMGB1, HMGB2, HMGB3, HMGN2, HMMR, HNRNPH1, HNRNPL, HOOK3, HRK, HS3ST1, HS3ST3B1, HVCN1, HYLS1, ICOSLG, ID2, ID3, IDH3A, IGF2R, IGLL1, IGLL5, IGSF6, IKZF3, IL10RA, IL13RA1, IL17RA, IL24, IL2RG, IL3RA, IL7R, INPP5K, INTS1, IQCE, IQGAP1, IQGAP3, IQSEC1, IRF4, IRF7, IRF8, ISG20, ITGAE, ITGAL, ITGB7, ITPRIP, JCHAIN, JMJD1C, KATNAL1, KAZALD1, KCNA5, KCNE5, KCTD12, KCTD5, KIF11, KIF15, KIF17, KIF20A, KIF2C, KIF4A, KLHL18, KMO, KNL1, KPNA2, KRT10, KTN1, LAIR2, LAPTM5, LARGE2, LAT2, LATS2, LCK, LCN6, LDLRAD4, LEF1, LGALS1, LGMN, LHPP, LILRA2, LILRA4, LILRB1, LILRB2, LILRB4, LIME1, LITAF, LMNB2, LPXN, LRFN2, LRIG1, LRRC59, LRRC8C, LRRFIP1, LSM1, LSP1, LTB, LTK, LY86, LY9, LYST, MAD2L1, MAD2L2, MALT1, MAP1LC3B, MAP1LC3B2, MAP4K4, MAPKAPK2, MARCKS, MAZ, MBD2, MCUB, MDFIC, MDM2, MDM4, MED10, MED13L, MED30, MEF2A, MEF2C, MEF2D, MEGF9, METRNL, MEX3C, MICOS10, MILR1, MIS18BP1, MKI67, MKNK2, MLXIP, MME, MMP11, MND1, MNDA, MOB3B, MPEG1, MS4A1, MS4A4A, MS4A6A, MT1G, MT1X, MTMR11, MTSS1, MXD3, MYBL2, MYCBP2, MYL12A, MYLIP, MYLK, MYO1E, MZB1, NAPSA, NAV1, NCAPD3, NCAPG, NCAPH, NCF1, NCOA3, NDUFS7, NEIL1, NEK2, NEK6, NGFR, NGLY1, NIBAN3, NIPBL, NKD2, NKG7, NLRC5, NPIPB13, NPIPB3, NPIPB4, NPY, NR3C1, NREP, NSD2, NTAN1, NUAK2, NUF2, NUP205, NUP88, NUSAP1, ODC1, OGFRL1, OSBPL10, OTULIN, P2RX5, P2RY10, P2RY14, P4HA2, PAG1, PAK2, PALM2AKAP2, PARP8, PAX5, PBK, PBRM1, PCED1B, PCGF5, PCLAF, PDE4B, PDE4D, PDK1, PGCKA1, PIF1, PIK3AP1, PIK3CD, PIK3CG, PIM3, PKIG, PKMYT1, PLAC8, PLEKHF2, PLEKHG1, PLEKHG2, PLEKHO1, PLK1, PLK4, PLP2, PLVAP, PMAIP1, PNOC, POLD4, POLQ, POMP, POTEE, POTEI, POU2AF1, PPM1B, PPP1CA, PPP1R14A, PPP1R14B, PPP1R16B, PPP1R18, PPP1R2, PPP3CC, PPP6C, PRCD, PRDM2, PREX1, PRKCB, PRKCD, PRKCE, PRR11, PSD3, PSMA6, PSMB9, PSRC1, PTEN, PTGR3, PTMA, PTP4A2, PTPN1, PTPRE, PTPRJ, PTPRS, PTRHD1, PTTG1, PXDN, QRSL1, R3HDM1, RAB11FIP1, RAB24, RAB30, RAB31, RAB5IF, RABEP2, RACGAP1, RAD51AP1, RAG1, RAPGEF1, RASD1, RASGRP2, RASSF2, RASSF3, RB1, RBM17, RBM38, RBM39, RCBTB2, RECQL4, REEP5, REL, RELL1, REPIN1, REST, RHBDF2, RIC1, RIPOR2, RNASE6, RNASEH2B, RNF122, RNF152, RNF213, RNF43, RNFT2, ROCK1, RORC, RPA3, RPL39L, RPS19BP1, RPS6KA1, RRAGC, RRM2, RUBCNL, RUFY3, RUMY1, RUMY2, RUMY4, RUNX2, S100A10, S1PR1, SACK1D, SAMHD1, SASH3, SATB1, SCIMP, SCN3A, SCPEP1, SDK2, SEC61G, SEC63, SEL1L3, SERINC2, SERPINB8, SERPINF1, SFMBT1, SFMBT2, SFT2D2, SGO1, SGSM3, SH2B3, SH2D3C, SH2D4B, SH3BP5, SH3KBP1, SH3TC1, SHD, SHOC2, SIAH2, SIDT1, SIGLEC6, SIT1, SKIL, SLAMF6, SLAMF7, SLC25A5, SLC27A3, SLC2A1, SLC35D1, SLC38A1, SLC43A2, SLC44A2, SLC7A5, SLC8A1, SLFN5, SMAP2, SMARCA4, SMARCD2, SMIM14, SNN, SNRNP25, SNRPA1, SNRPG, SNX19, SNX22, SNX29, SP110, SP140, SPAG5, SPCS1, SPIB, SPRING1, SPTA1, SRP19, SRRM2, SSH2, ST14, ST3GAL5, ST6GALNAC4, STAG3, STAP1, STK17A, STK17B, STK24, STRBP, SUCLG2, SULF2, SVBP, SYK, SYNE3, SYVN1, TAOK1, TAPT1, TBC1D1, TBCA, TBCD, TCF3, TCF4, TCL1A, TERT, TFEB, TGFBI, TGFBR2, TIFA, TIFAB, TIMELESS, TK1, TLE1, TLE5, TLR10, TLR7, TMA7, TMEM131L, TMEM243, TMEM263, TMEM8B, TMPO, TMSB10, TMSB4X, TNF, TNFAIP3, TNFRSF13C, TNFRSF1B, TNFRSF21, TNNI2, TOP2A, TOP2B, TP53INP1, TPM4, TRABD, TRAF4, TRAK1, TRIB2, TRIM28, TRIM38, TRMT5, TROAP, TRPM2, TSPAN14, TSPOAP1, TST, TTC21A, TTC7A, TUBA4B, TUBB6, UBASH3B, UBE2A, UBE2C, UBE2E2, UBE2J1, UBE2N, UBE2S, UBN1, UCP2, UFD1, UGCG, UHRF1, UHRF2, UMODL1, UNC119, UNC93B1, UPK3A, USP1, USP16, USP22, USP3, VASN, VAV2, VHL, VPREB1, VPREB3, WDFY4, WDR90, YOD1, YPEL1, YWHAZ, ZAP70, ZC3H12D, ZCCHC7, ZFP36L1, ZNF101, ZNF296, ZNF699, ZNRF2

Column: 41467_2021_21650_MOESM5_ESM.xlsx-002_DE-MEP
Caption: all four patients along with data from CD34+ bone marrow cells of a healthy individual**2**  Supplementary Data 2
Genes (573): A4GALT, ABCB6, ABCC4, ABCC5, ABHD11, ACAA2, ACSM1, ACSM3, ACTL6A, ADAMTS14, ADD2, ADRA2A, AHSP, AK1, AK6, AKAP19, AKR1C1, ALAD, ALAS2, AMD1, AMHR2, AMMECR1, ANK1, ANKLE1, ANKRD27, AOAH, APBA2, APOBEC3B, APOBEC3C, APOC1, APOE, ARF4, ARHGEF12, ARMC6, ARMC8, ARPC1B, ARV1, ASAP1, ASL, ATAD3A, ATP1B2, ATP5IF1, ATP5MJ, ATP6V0D1, ATP7B, B9D1, BAZ1A, BCL2L1, BCL2L11, BLVRA, BLVRB, BMP2K, BOLA3, BTK, C1orf174, C1orf53, C22orf39, C5orf22, CA1, CA2, CAB39, CAPRIN2, CAPZA2, CASP3, CBFA2T3, CBLL1, CCDC112, CCDC28B, CCDC69, CCDC86, CCNB2, CCND1, CCT6A, CD320, CD36, CD38, CD40LG, CD7, CD82, CD84, CDC42BPA, CDC42EP4, CDC6, CDH1, CDKN2C, CENPF, CENPU, CHP1, CHST2, CISD2, CMAS, CNRIP1, COL18A1, COX5A, COX8A, CPA3, CPB1, CPOX, CPVL, CR1, CRACD, CRYM, CSF1, CSF2RB, CSNK2B, CST7, CTNNBL1, CTPS1, CTSL, CTTN, CXADR, CYTL1, DAAM1, DAD1, DAG1, DBN1, DCAF6, DCTN2, DDA1, DDI2, DDX21, DDX39A, DECR1, DENND10, DEPDC1B, DHRS3, DHRS9, DKC1, DLC1, DLGAP5, DMTN, DNAJA4, DNAJC15, DNAJC6, DNAJC9, DPM2, DRG1, DTD1, DTL, DUS2, ECE1, EIF2AK1, EIF3A, EIF4E, EIF4E2, EIF5A, EIF5AL1, ELOVL1, ELOVL5, ELOVL6, EMID1, EMP3, ENY2, EPB42, EPCAM, EPOR, EPSTI1, ERMAP, FADS2, FADS3, FAM149B1, FAM171A1, FAM178B, FAM20B, FAM89A, FBLN2, FBN1, FBXO7, FCER1A, FCGR2A, FECH, FHL2, FN3K, FOXJ1, FSCN1, FURIN, FXN, FZD5, GALNT1, GALNT10, GARRE1, GAS2L1, GATA1, GATA2, GBGT1, GCAT, GDPD1, GJA4, GLRX3, GLRX5, GMNN, GMPR, GNG2, GP1BB, GRK4, GRPEL1, GRTP1, GSE1, GSPT1, GTPBP4, H2AX, H2AZ2, H3-3B, HACD1, HADH, HBA1, HBA2, HBB, HBD, HBQ1, HBS1L, HDAC2, HDAC7, HDC, HDGF, HDHD3, HES6, HIGD1A, HMBS, HMGB3, HMMR, HNRNPAB, HNRNPLL, HPGDS, HPRT1, HSPB6, HSPE1, HYAL3, ICAM4, IDH3B, IFRD2, IL1B, IL7, ILF2, ILKAP, IMP4, INO80C, IRF6, ISOC1, ISOC2, ITGA2B, ITGAE, ITGB4, ITGB7, IVNS1ABP, JAZF1, JTB, KBTBD12, KCNH2, KCNK5, KCNK6, KEL, KIFAP3, KLF1, KRT1, LANCL3, LAT, LCN2, LDB1, LEF1, LETM1, LGR6, LMNA, LPCAT3, LTBP1, LXN, LYAR, MACIR, MACROH2A1, MAPRE1, MARCKSL1, MAZ, MBD5, MBOAT2, MCUR1, MECR, METTL21A, MFSD2B, MICAL2, MICALL2, MINPP1, MLLT11, MPC2, MPDU1, MPIG6B, MPP1, MPST, MRPL14, MRPL28, MRPL3, MRPL4, MRPL52, MRPL54, MRPS15, MRPS22, MRPS35, MS4A2, MT1X, MT2A, MTCL1, MTHFD1, MTHFD2, MTSS1, MXD1, MYC, MYH10, MYL4, MYO16, NAA38, NARF, NCLN, NDEL1, NDFIP2, NDUFA6, NDUFA8, NDUFAB1, NDUFAF2, NDUFB11, NDUFS4, NDUFS7, NECAB1, NECTIN1, NEDD4L, NET1, NIBAN2, NIP7, NIPSNAP3A, NMNAT3, NMU, NOLC1, NOP10, NOP16, NPFFR1, NPL, NT5C3A, NTMT1, NTRK1, NUDC, NUDT19, NUDT4, NUP62, ORC4, P2RX1, P2RX5, PACC1, PAICS, PAK1IP1, PAM16, PARVB, PBK, PCCB, PCLAF, PCTP, PCYT1B, PCYT2, PDCD10, PDCD4, PDLIM1, PDZD8, PFKM, PHF6, PI4K2A, PIP4K2A, PIP5K1B, PKIG, PKLR, PLEKHG1, PLEKHJ1, PLGRKT, PLIN2, PLVAP, PMP22, PNMT, PNO1, POLR2F, POLR2H, POMGNT2, PPIF, PPP1R14A, PPT1, PRDX2, PRELID3B, PRG2, PRKAB1, PRKAR2B, PRUNE1, PSMD12, PSMD6, PSME1, PSME3, PSMG1, PSTPIP2, PTGER3, PTGS1, PTH2R, PTRHD1, PUS1, PYCR1, RAB9A, RAC2, RAP1B, RAP2B, RBM3, RBM38, RBPMS2, RCL1, REEP5, RFESD, RFX7, RFXANK, RGS16, RGS18, RHAG, RHD, RHEX, RIF1, RIPOR3, RNASE1, RNF130, RNF157, RNF43, RPL11, RPL12, RPL7, RPS12, RPS24, RPS29, RPS3A, RPUSD3, RRN3, RRP9, RSU1, RUVBL1, RYR3, S100A4, S100A6, SACK1D, SAR1A, SCPEP1, SDHAF1, SEC14L2, SELENBP1, SEMA3C, SERBP1, SERPINE2, SGPP1, SH3GLB2, SIAH2, SIGMAR1, SIRAL2, SLC10A4, SLC11A2, SLC12A6, SLC14A1, SLC25A15, SLC25A21, SLC25A37, SLC27A2, SLC2A1, SLC2A14, SLC39A3, SLC39A4, SLC39A8, SLC40A1, SLC7A5, SLC9B1, SMIM1, SMIM5, SMS, SNRNP27, SORD, SOS1, SPAG7, SPNS1, SPTA1, SPTB, SPTBN2, SRM, SRSF3, SRSF5, SSX2IP, ST6GAL2, ST6GALNAC1, ST8SIA6, STAM, STARD8, STAT5A, STEAP3, STMP1, STRADB, STX2, STXBP5, STXBP6, SUCLG2, SULT1A3, SURF6, SUSD1, SYCP2L, TADA3, TAL1, TBL3, TDG, TDP1, TENT5C, TESC, TFR2, TFRC, TGM2, THOC3, THOC6, TIMM17B, TIMP1, TIMP3, TLCD4, TLN1, TMEM141, TMEM14B, TMEM14C, TMOD1, TNFAIP6, TNFRSF25, TOMM40, TOMM5, TP53RK, TPCN1, TPGS2, TPM1, TPSAB1, TPSB2, TPSD1, TRAPPC6B, TRIB2, TSNAX, TSPAN14, TST, TTC7B, TTC8, TTLL12, TUBA1C, TUBB2A, TXNDC5, TXNL1, UBASH3A, UBC, UBE2F, UBE2S, UBL4A, UBR4, UBXN10, UGCG, UROD, UTP14C, UTP4, VAMP8, VANGL1, VAPA, VBP1, VKORC1L1, VSTM1, WDR12, WIPF3, XK, XRCC5, YARS1, YBX2, YIF1B, YPEL4, ZDHHC2, ZEB2, ZFP36L1, ZMYND19, ZMYND8, ZNF385A

Column: 41467_2021_21650_MOESM5_ESM.xlsx-002_DE-Mitotic_HSPCs_G2_M
Caption: all four patients along with data from CD34+ bone marrow cells of a healthy individual**2**  Supplementary Data 2
Genes (639): ACOT7, ACTN1, ACYP1, ADCY3, ADD3, AKAP12, ALOX5AP, ANAPC11, ANAPC15, ANK1, ANLN, ANP32B, ANP32E, AP2S1, APOBEC3A, APOBEC3B, APOC1, APOE, APOLD1, ARF6, ARHGAP11A, ARHGAP11B, ARHGAP19, ARHGEF39, ARL6IP1, ARL6IP6, ASF1B, ASPM, ASRGL1, ATAD2, ATAD5, AUNIP, AURKA, AURKAIP1, AURKB, BARD1, BCL2L12, BIRC5, BLM, BLNK, BLOC1S1, BOLA3, BRCA1, BRCA2, BRD8, BRI3BP, BRIP1, BTG3, BUB1, BUB1B, BUB3, BUD13, BUD31, C12orf57, C21orf58, C8orf88, CA1, CACYBP, CALM3, CARHSP1, CBX5, CCDC15, CCDC150, CCDC167, CCDC18, CCDC34, CCDC50, CCDC77, CCDC82, CCNA2, CCNB1, CCNB2, CCNE2, CCNF, CD24, CD36, CD79A, CDC20, CDC25A, CDC25B, CDC25C, CDC27, CDC42EP4, CDC45, CDC5L, CDC6, CDCA2, CDCA3, CDCA4, CDCA5, CDCA7, CDCA8, CDK1, CDK2, CDK2AP2, CDK5RAP2, CDKN1A, CDKN2C, CDKN2D, CDKN3, CDT1, CENPA, CENPE, CENPF, CENPH, CENPI, CENPK, CENPL, CENPM, CENPN, CENPO, CENPQ, CENPU, CENPW, CEP135, CEP152, CEP55, CEP76, CEP78, CHAF1A, CHCHD1, CHEK1, CHEK2, CHRAC1, CHTF18, CIP2A, CISD2, CIT, CKAP2, CKAP2L, CKAP5, CKS1B, CKS2, CLSPN, CMC2, CNBP, CNRIP1, CNTROB, COX5A, COX6A1, COX7B, COX8A, CPAP, CPB1, CSE1L, CSF1, CTNNAL1, CTPS1, CYCS, DBF4, DCP2, DDX11, DDX39A, DEK, DEPDC1, DEPDC1B, DHFR, DHRS3, DIAPH3, DLC1, DLGAP5, DNA2, DNAJB11, DNAJC8, DNAJC9, DNMT1, DONSON, DOT1L, DSCC1, DSN1, DTL, DTYMK, DUT, DYNC2I2, E2F2, E2F7, E2F8, EBF1, EBP, ECE1, ECT2, EIF4A3, ELP6, EMC9, EME1, ENOSF1, ENY2, EPOR, ERI2, ESCO2, ESPL1, EXO1, EZH2, EZR, FABP5, FAM111A, FAM111B, FAM149B1, FAM178B, FANCB, FANCD2, FANCG, FANCI, FBXL5, FBXO43, FBXO5, FCGR2A, FCRLA, FDPS, FEN1, FIRRM, FOXM1, GAS2L3, GATA1, GEN1, GGH, GINS1, GINS4, GLO1, GMNN, GMPPB, GNG2, GNG5, GTF3C5, GTSE1, GUCD1, H1-1, H1-2, H1-3, H1-4, H1-5, H2AC11, H2AC12, H2AC13, H2AC14, H2AC17, H2AC20, H2AX, H2AZ1, H2AZ2, H2BC9, H3C11, H3C12, H3C13, H3C14, H3C15, H3C2, H3C3, H3C4, H3C7, H3C8, H4C3, H4C5, HAT1, HAUS1, HAUS2, HAUS8, HBB, HBD, HCFC1, HDGF, HELLS, HERPUD1, HES6, HHIP, HINT2, HIRIP3, HJURP, HMGB1, HMGB2, HMGB3, HMGN2, HMGXB4, HMMR, HNRNPAB, HP1BP3, HS2ST1, HYLS1, IDH2, IFT25, IGLL1, INCENP, ING3, INO80C, INO80E, IQGAP1, IQGAP3, ITGA2B, ITGAE, ITGB3BP, IVNS1ABP, JADE1, JCHAIN, JPT1, KCNH2, KCTD9, KEL, KIF11, KIF14, KIF15, KIF18A, KIF18B, KIF20A, KIF20B, KIF22, KIF23, KIF24, KIF2C, KIF4A, KIF4B, KIFC1, KLF1, KMT5A, KNL1, KNSTRN, KNTC1, KPNA2, KRT1, LAT, LBR, LCORL, LCP1, LEF1, LGMN, LIG1, LILRA4, LIN52, LIN54, LMNB1, LMNB2, LRR1, LRRC59, LSM3, LSM4, LSM5, MAD2L1, MAD2L2, MAGOHB, MAPRE1, MASTL, MCM10, MCM2, MCM4, MCM7, MCRIP1, MED30, MELK, MGME1, MICOS10, MIS18A, MIS18BP1, MKI67, MME, MND1, MNS1, MPC2, MRPL14, MRPL51, MRPL9, MS4A2, MT2A, MTBP, MTFR2, MXD3, MYBL2, MYL4, MZT1, MZT2A, MZT2B, NAA38, NASP, NCAPD2, NCAPD3, NCAPG, NCAPG2, NCAPH, NCAPH2, NDC1, NDC80, NDUFA6, NDUFB11, NDUFS6, NDUFS7, NDUFS8, NEIL3, NEK2, NEMP1, NET1, NIBAN3, NOSTRIN, NPM1, NPY, NRF1, NRM, NSD2, NTAN1, NTRK1, NUAK2, NUCKS1, NUDT1, NUDT21, NUF2, NUP107, NUP50, NUP85, NUSAP1, OIP5, ORC1, ORC6, PABIR2, PAFAH1B3, PAG1, PAK2, PARP2, PARPBP, PAX5, PBK, PBRM1, PCLAF, PCNA, PET100, PFDN5, PGAM1, PHF19, PIF1, PIMREG, PIN1, PIP4P1, PKMYT1, PLK1, PLK4, PMP22, POC1A, POLA2, POLD3, POLE, POLE2, POLE3, POLH, POLQ, POLR2D, POLR2J, POLR2L, POP7, PPIAL4C, PPIH, PPIL1, PPM1G, PPP1CA, PPP1R14A, PPP4C, PRC1, PRDX1, PRG2, PRIM1, PRR11, PRR13, PSMA4, PSMA6, PSMB2, PSMB7, PSMC3, PSMC3IP, PSRC1, PTPRS, PTTG1, PXMP2, RACGAP1, RAD1, RAD18, RAD21, RAD51, RAD51AP1, RAD51C, RAD54L, RANBP1, RANGAP1, RBBP7, RBBP8, RBL1, RBM17, RBM38, RBPMS2, RECQL4, RER1, RFC2, RFC3, RFC4, RFWD3, RFX2, RHAG, RHEB, RHNO1, RNASE6, RNASEH2A, RNF26, RORC, RPA3, RPL24, RPL28, RPL30, RPL39L, RPS15, RPS15A, RRM1, RRM2, RSRC1, RTKN2, RUBCNL, RUMY1, RUMY2, RUMY3, RUMY4, SAC3D1, SACK1D, SAE1, SAPCD2, SCLT1, SFMBT1, SGO1, SGO2, SH3GLB2, SHCBP1, SHMT2, SIVA1, SKA1, SKA2, SKA3, SKP2, SLC14A1, SLC25A10, SLC25A25, SLC25A5, SLC7A5, SLFN13, SMAD2, SMC1A, SMC2, SMC3, SMC4, SMPD4, SMS, SMTN, SNRNP25, SNRPA1, SNRPB, SNRPG, SPAG5, SPC24, SPC25, SPCS1, SPDL1, SRSF10, SRSF2, SRSF3, SRSF4, SSRP1, STAG1, STAU2, STIL, STK24, STMN1, STXBP6, SUV39H2, SUZ12, SYNE2, TACC3, TAF1B, TBC1D7, TBCCD1, TCF19, TDP1, TEX30, TFDP1, TFR2, TGFBI, TGM2, TIAM1, TICRR, TIFA, TIMELESS, TIMM10, TK1, TLE1, TMEM106C, TMEM11, TMEM14B, TMPO, TMSB15A, TNNI2, TOMM5, TOP2A, TPGS2, TPX2, TRAIP, TRIB2, TRIP13, TRMT5, TROAP, TST, TTF2, TTK, TUBA1A, TUBA1B, TUBA1C, TUBB, TUBB2A, TUBB2B, TUBB4B, TUBB6, TUBG1, TUBG2, TYMS, UBE2A, UBE2C, UBE2S, UBE2T, UCP2, UGCG, UHRF1, UQCC2, USP1, VBP1, VPREB3, VPS29, VRK1, WDR62, WDR76, WEE1, XRCC2, YEATS4, YIF1B, YWHAH, ZDHHC12, ZGRF1, ZNF367, ZNF524, ZWILCH, ZWINT
